Paper: PMC12016920 (part 2 of 3)
Source: Rummagene, which extracts columns of genes from supplementary tables. Genes are given as human symbols even where the study used another organism, and not in the table's order.

Column: jciinsight-10-184128-s270.xlsx-Supplemental_Table_S6-Unnamed_31; jciinsight-10-184128-s271.xlsx-Fig_2C-Unnamed_31
Genes (116): CYCS, LTBR, TNFSF13, CD14, NFE2L2, IL1B, KIFC1, BPI, SH3D19, CXCL9, HLA-DRA, GPX1, PDCD2, SYK, LGALS3, CD74, RAC1, PELI1, S100A8, TNF, SERPINB5, NOD1, RIPK1, IL15, UNC119B, HLA-DRB5, GATA1, HLA-DQA2, TYROBP, BUB1, CGAS, PSMB1, UBE2D1, EHD1, IFNA1, CD46, CMKLR1, BANF1, OAZ2, PSMA5, PSMD4, TLR1, TANK, RRAS, USP15, RNF114, BTN2A2, NFKB2, LY96, TBK1, TLR2, STAT3, BST2, ZNF273, NUB1, CAV1, PSMC5, TLR8, ITGB1BP1, CARD9, COA6, YWHAE, ICAM1, ACOD1, GLI3, MMP8, FPR2, TNFAIP3, GSDMD, COXFA4, LDB1, PSMD8, PSMA6, CHAF1A, NDUFS6, HDAC4, CRADD, CUL1, EPHB1, MEFV, PRKCD, PSMA3, PSMD3, ZBP1, CLEC4A, PSMA7, PARK7, ANP32B, IL2RG, NDUFA13, PATJ, CD68, PSMB2, CASP4, GRN, PPP3CB, CLIP3, RBCK1, CFHR2, EIF4EBP1, TMEM86B, CEBPB, CD33, MT4, PYCARD, CYBA, ELOC, SERPINB10, HCK, GPS2, IRF1, ACTR1A, WDR19, RNASEL, MIA3, HLA-E

Column: jciinsight-10-184128-s270.xlsx-Supplemental_Table_S6-Unnamed_32; jciinsight-10-184128-s271.xlsx-Fig_2C-Unnamed_32
Genes (113): CCR3, FAM111A, CES1, OAZ2, LY96, EGLN1, PSMD4, PSMB1, ALPK1, PYCARD, ITGB2, SP100, OAS2, AKT1, CCL3, CDK5RAP3, SAMHD1, CD2, LILRA5, NLRC4, NDUFA3, PPP1R15A, IL20, PSMD13, ISG15, IFT122, MYD88, KARS1, HTRA2, PSMA5, HSP90AA1, HHEX, CHI3L1, HLA-DPB1, PSMB2, SERPINA11, CUL1, PRKCD, RIPK1, TMEM59, DESI1, CTSZ, NDUFS2, SOX9, KLF4, ILK, DUSP10, PNPLA8, SHARPIN, LGALS3, LMAN2, CD68, PALM3, ELOC, HLA-A, IL10, MTCH1, ACO1, UBE2D1, C1QBP, GHR, PSMD3, CETN2, SMARCC2, TLR2, IL12RB1, H1-4, NECTIN2, PSMD8, TLR8, CD86, SIAH2, IL1B, TGFB1, TANK, CAPZA2, BCL3, BCL10, SRP54, PSMA7, TASL, CFP, DHX58, CHMP5, VANGL2, NFKB2, IFIT5, LPL, STAT3, CENPF, ZNF486, ACOD1, ANXA4, TNKS, PSMA3, TRIM5, DGKE, ERP44, CDK4, FCER1G, JAK2, CD74, LILRB2, PSMC5, S100A8, NDUFS6, PSMA6, CHD3, LILRB4, BST2, MEFV, SRC, USP18

Column: jciinsight-10-184128-s270.xlsx-Supplemental_Table_S6-Unnamed_33; jciinsight-10-184128-s271.xlsx-Fig_2C-Unnamed_33
Genes (112): LDB1, COP1, CCL1, PSMA6, EGLN1, DHX58, SLC30A1, SRP54, HCK, XCL1, HLA-A, ANXA3, NFKB2, CCL3, BACH1, TRIM5, IL27, SMARCC1, PSMA2, USF1, PSMD8, TMEM237, IFI16, TLR7, SUV39H2, SOCS1, PSMD3, PSMC5, LILRB4, IL15, CTSS, IRF7, PSMB1, OAZ2, ATP13A2, INTS3, NDUFB4, F2RL1, ACTR1A, TOPORS, FLCN, NDUFA3, GAPDH, SRC, PSMA7, YWHAG, PSMD4, KLF4, PELI1, CCL2, ADRM1, TLR1, CCDC61, DEFA4, TIMP4, PSMA5, SYK, HSPD1, VLDLR, CDC6, MMP26, IL15RA, ALOX5, CHMP5, SASH1, PSMB2, PARK7, HLA-G, IFNK, CD14, FPR2, AUP1, TNF, MFSD2A, IL1B, DYNLL1, CASP10, LILRA2, NLRC4, NFKBIA, UBA52, RNF31, GTPBP1, USP18, CD3E, IFIT5, H1-2, ZNF257, KIFC1, RFK, E2F7, ATAT1, APOBEC3G, GRWD1, IFITM2, CLEC4A, ADAR, PSMA3, LGALS1, SPPL2A, APP, BTN3A1, LPL, HSPA1B, IRAK2, BPI, TGFB1, IRF1, CDKN1A, NCF2, LY96, PSMD13

Column: jciinsight-10-184128-s270.xlsx-Supplemental_Table_S6-Unnamed_34; jciinsight-10-184128-s271.xlsx-Fig_2C-Unnamed_34
Genes (116): LRP1, CDKN1A, CARD9, AKIRIN2, LILRA2, IRF1, CCL1, ACOD1, KARS1, CIITA, ZNF486, TAX1BP1, UQCR11, SELL, S100A9, ISG20, LILRB1, UBA52, LTBR, SLC15A4, CCR2, FLOT1, PSMA7, TRIM25, HLA-DPA1, PSMB6, NCSTN, TNKS, PSMD8, TRIM56, SLC39A7, IFI16, SYK, NLRP3, ASF1A, PTPN6, SLPI, F2RL1, P2RY2, HDAC4, DPP4, CFAP184, CD14, HSP90AA1, GRN, HSPA1A, ACTR1A, PSMD4, SERPINA1, ADRM1, MYD88, FCN1, CYCS, NCF2, TNFRSF1A, PRKCD, XDH, SQLE, CDC37, ZNF350, TOGARAM1, AP1S3, TNFSF13, CUL1, PSMB2, TLR2, SLC4A11, PSMD3, HLA-DQA1, IFITM2, PSMB1, TRIM38, PTPRO, TRIL, TBK1, POLE4, PELI1, WDR83OS, RNASE2, PARK7, CCDC57, LCAT, IGLL5, RIPK1, HTRA2, VSIR, FFAR4, LRPAP1, FPR2, TLR1, PSMA6, PSMD13, CD74, APOBEC3A, HMGB2, CCNT1, ZC3H12A, PSMA3, FLT3, BACH1, PSMC5, ZNF430, NFKB1, ELOC, CD38, RNF31, NOD1, HHEX, NDUFB4, IL1B, BCAP31, CYBA, TMEM170B, SERPINA3, CXCL2, CCL2

Column: jciinsight-10-184128-s270.xlsx-Supplemental_Table_S6-Unnamed_35; jciinsight-10-184128-s271.xlsx-Fig_2C-Unnamed_35
Genes (114): GSTP1, TTC21B, USP17L10, PSMA5, PSMB6, BCL10, CD86, TLR2, SERPINB6, CFHR2, CALR, PSMA6, CHUK, GSDMD, PSMC5, RARA, NINJ1, PSMD13, F2RL1, LPL, RIPK2, BTAF1, CDK4, UBE2J2, MARCHF1, CD14, DEFA4, FAM8A1, FLVCR1, LILRB2, PUM3, GPS2, PSMD4, APOBEC3A, PLA2G4C, ENPP2, NAP1L3, AKIRIN2, FGR, PSMA7, TIMP1, CD68, PSMA3, MAP3K8, TNFRSF9, IFI35, TMEM106A, UBA52, PSMB1, HSPA1B, AIFM1, GATA1, CXCL2, POLA2, TMEM170B, KIF11, H2BC17, SPOCK1, MARCO, GBP7, CAPZA2, NFAM1, IRF8, COX7B, LY96, SERPINA5, S100A9, ICAM1, OAS2, CLIP3, AZI2, PADI4, UBE2D1, CCL23, SCIMP, TXNDC15, IL1B, CTSH, OAZ2, HLA-DRB5, IL20, ZC3H12A, IP6K3, CCL3, PRKCD, EGLN1, RIPK1, RNASE2, STAT3, MYD88, CD36, CTSL, RB1, IRAK3, LGALS1, PSMD3, TLR6, CTSS, SYK, ANAPC11, IRF4, BTN2A2, HSP90AA1, KLF4, PTGS2, RAB31, ISG15, UQCR11, RNASEL, PIM2, NFE2L2, MAGED1, TAOK1, NFKBIA

Column: jciinsight-10-184128-s270.xlsx-Supplemental_Table_S6-Unnamed_36; jciinsight-10-184128-s271.xlsx-Fig_2C-Unnamed_36
Genes (104): LTF, LCN2, HLA-DPB1, TCIM, TGFB1, PSMC5, ZNF92, PSMA2, HSP90AA1, ACOD1, OAS2, BCL10, SHARPIN, CYBA, CD14, GATA1, PILRA, TUBB4B, HIPK1, BTN2A2, DHCR24, PSMA3, PLA2G2D, CD74, IFNK, GAPDH, CLEC6A, IFITM2, EPO, IRF7, LRP1, CD36, PSMD3, IL3, MUL1, PSMA7, PSMB6, LTA4H, TCTN2, CRY2, HDAC4, CLEC4A, DYNLL1, CNMD, NLRP3, CD40, MNDA, SERPINB3, COX7B, PSMB2, HAUS7, PSMB7, RIPK1, RPGR, ALOX5, IL1B, CHMP5, MGLL, APOBEC3B, NFE2L2, PID1, TBK1, TLR2, NLRC4, FAM111A, LILRA2, KYNU, MAD2L1, ISG15, PI4KB, PSMD13, FBXL5, HLA-DRB1, USP17L10, SERPINF2, ZC3H12A, LILRA5, MYD88, IRAK2, PYCARD, CD3G, CCR2, CTSS, PSMD4, PSMD8, TOR1A, FLOT1, CCL3, SIRPB1, ZNF257, PRMT5, ATF6, NDUFB1, TNF, PSMB1, UBA52, UBA7, CLTA, PKD2, CDC6, TNFSF15, RNF8, H2BC15, BACH1

Column: jciinsight-10-184128-s270.xlsx-Supplemental_Table_S6-Unnamed_37; jciinsight-10-184128-s271.xlsx-Fig_2C-Unnamed_37
Genes (105): PSMC5, TBK1, SIRT2, RNF31, LILRA5, NOD1, NDUFB1, ALPK1, IFI16, GRB2, S100A9, PSMD4, CHUK, IFT22, IFT46, CARD9, CD86, CCL3, LRP1, PROX1, ZC3H12A, PSMB6, IL3RA, PSMA2, CLTA, NINJ1, STAT3, PSMA3, FER1L5, NOD2, F2RL1, CCDC61, HLA-G, MYD88, ZNF430, FIS1, YWHAE, HSPA1A, MPV17, SERPINB11, VMA12, PSMD3, CREBBP, NCF4, PELI1, DDX21, FDPS, CHAF1A, HLA-F, IL10, CEPT1, CYCS, GOLGA8R, PRKD2, H1-3, PSMB7, RIPK1, SBNO2, PSMA1, IRF7, IRAK2, SERPINB5, SHFL, CCR1, STK38, CHI3L1, PSMB2, PRKCD, TOPORS, AP1S3, TLR3, COP1, LILRA1, H2BC1, TRIM38, PSMA7, RNASEL, TNF, CYBA, APOBEC3F, DLG4, LAT2, GSTP1, RASGRP1, CTSL, LY96, TLR1, TLR8, TNFRSF10B, TMEM170B, ISG20, CDH3, HLA-DQB1, UBE2D1, TNFAIP3, TRIM27, NLRP3, GRN, TUBB4B, GBP7, PSMD13, UBE2A, UBA52, CUL1, RELB

Column: jciinsight-10-184128-s270.xlsx-Supplemental_Table_S6-Unnamed_38; jciinsight-10-184128-s271.xlsx-Fig_2C-Unnamed_38
Genes (106): PSMD4, CAV1, CTSL, SHFL, TLR2, BIRC2, S100A9, HLA-B, EIF2AK2, PSMD13, HLA-E, POLD3, CALCOCO2, ISG20, CD86, PTPN6, LMO3, ALOX5, SPINK6, ELF3, DCTN6, HLA-DRA, PSMA1, RPS6KA1, DHX58, TIGAR, UBA52, SYK, TNFRSF9, CRADD, RB1, HHEX, CLEC9A, CD14, APOBEC3A, ZNF395, ISCU, CEP290, BTK, CD40, GPSM3, IFITM2, H1-4, LYN, CIITA, NFKBIA, CSNK1G2, TUBGCP5, PSMD3, CYBA, PSMB6, DYNLL1, RIPK1, MYD88, HLA-F, LMO1, VPS37C, MLXIPL, NFKB2, HSPA1B, STK17B, PSMA5, CCR7, PMVK, LAMTOR5, GDNF, ASAP1, HSPA1A, MAGED1, BCL10, YWHAE, FPR2, SH2B2, CCL2, CLEC4A, ACTB, PELI1, CLEC2B, LATS2, TNF, LGALS1, NLGN3, SEC24A, MMP26, KAT6B, LRRK2, ANAPC11, IL27, CYCS, ZC3H12A, CD74, NDUFA8, PSMB2, CD300A, DICER1, TNFAIP3, PSMB1, HLA-A, TRIB1, NFAM1, FBXO43, UBXN11, HLA-G, PSMA3, HK2, SPI1

Column: jciinsight-10-184128-s270.xlsx-Supplemental_Table_S6-Unnamed_39; jciinsight-10-184128-s271.xlsx-Fig_2C-Unnamed_39
Genes (94): DYNLL1, SEC24A, NDUFA13, LILRA5, PRKCD, NDUFA8, JAK2, METTL18, UBC, PKD2, NUDCD3, EIF2AK2, RELB, ISG15, H1-2, TLR2, PYCARD, ACTB, CYBA, ATP6AP2, TNFAIP3, EML4, UBA52, PSMA7, FGL2, FLOT1, PSMD13, AKIRIN2, MLKL, TNF, DHX58, ACOD1, MGLL, CDC26, FOXK2, PSMD8, PSMB7, GAPDH, IL17RA, CAV1, ALOX15, LIFR, CD40, RRAS, PTGER4, CDH3, SHARPIN, BCL10, APH1A, PSMC5, DRAXIN, NFKBIA, PRDX3, EPO, F2RL1, NOD1, HLA-C, RXRA, NDUFS7, RNF14, SAC3D1, LAG3, CXCL16, HLA-F, GRB2, IRF2, CDC6, RNF31, RRAGC, LPL, RAC1, CIITA, TRIM38, RIPK1, TRIM27, COP1, CD14, MRC1, SLC46A1, SP100, PSMA3, CTSS, MYD88, CLEC4A, SEPTIN7, PSMA1, STK17A, PSMB6, FFAR4, IGLL5, ITK, GDNF, AKT1, PSMB1

Column: jciinsight-10-184128-s270.xlsx-Supplemental_Table_S6-Unnamed_40; jciinsight-10-184128-s271.xlsx-Fig_2C-Unnamed_40
Genes (88): CD28, PRKCD, ARHGAP27, ZNF92, PSMA3, NDUFS7, ACTB, LMO1, ZNF350, VAMP7, DKK3, DCTN2, ELANE, PSMB2, CD160, TMEM106A, SRC, NCOR1, ZC3HAV1, AXL, ADRM1, PIK3R4, CAT, SBNO2, UBE2D1, LZTFL1, SERPINB1, ATP13A2, ADAR, HSPD1, RTN4, PSMD3, TLR1, CLTA, CHUK, PKD1, ASF1A, TRIM38, AKT1, LATS2, GRN, PSMD4, BTN2A1, CD14, PMAIP1, LPL, RELB, TLR8, NDUFAB1, LILRA4, CD40, DHCR7, MAP3K8, CETN2, NFE2L2, PSMC5, KLF4, CUL1, H2AX, PTPN6, PSMB6, TNF, PSMD13, RB1, ACOD1, APOBEC3F, PSMB7, MLKL, NFKB1, HSPA1A, PSMB1, LAG3, UBA52, BCL10, CARD9, HLA-A, LILRB4, TRIM5, PRDX3, CSNK1G2, USP18, BUB3, DEFA4, IL12RB1, IRAK3, TNFRSF1A, S100A9, NLRC5

Column: jciinsight-10-184128-s270.xlsx-Supplemental_Table_S6-Unnamed_41; jciinsight-10-184128-s271.xlsx-Fig_2C-Unnamed_41
Genes (88): FRAT1, BPTF, TICAM1, NDUFAB1, HK2, HLA-C, TOGARAM1, IL15, UBE2D1, DEFA4, XCL1, IL17RA, PSMA1, ACOD1, TIMP1, TGM2, HLA-DQA1, TRIM5, ATP6AP2, LPL, LRP2, HLA-F, EPO, MYD88, PIM2, TIMP4, CARD9, CCL3, RHOT1, MT1HL1, PSMB7, SUFU, DRAXIN, LY96, MAEL, NLRC5, UBA52, DCTN2, BCL10, VAMP8, TLR2, EXOC4, ADAR, LAMTOR5, CETN2, LILRA2, CREBBP, RIPK1, SHARPIN, CD40, HAUS4, CAV1, RNF144B, SHFL, ISG15, PSMD3, HAUS6, CDH3, MUL1, ATP13A2, DHX58, PSMA7, MGST2, RNF31, HSPA1A, SDHAF2, BUB1B, UBE2A, IL31RA, HLA-E, RNF185, CDKL2, HLA-B, SBNO2, PSMA5, TAX1BP1, PSMD13, FGR, CYCS, PSMA3, PSMC5, MGST1, NFKBIA, PSMB6, CTSL, CNTRL, TLR8, ARL6IP5

Column: jciinsight-10-184128-s270.xlsx-Supplemental_Table_S6-Unnamed_42; jciinsight-10-184128-s271.xlsx-Fig_2C-Unnamed_42
Genes (87): AIFM1, EPO, GAPDH, HSPD1, BCR, IL12RB1, PSMC5, MMP8, SQSTM1, PSMB6, PSMB7, AURKC, NOD1, IRAK3, PSMD8, BCL10, CSNK1G2, TNFAIP3, CEP72, PRG3, MYD88, PSMA1, NLRP3, PSMC4, TAF10, KLF4, MAPKAPK3, FLCN, TLR5, SIRT2, CD74, PIK3R6, TLR2, BPI, ANAPC11, GPX2, PSMA7, SDHAF2, HLA-F, CHUK, PTGS2, S100A8, RHOT1, PSMD4, CHI3L1, TGFB1, NFKB1, SEC24A, SBNO2, SDHA, DNAJB12, PRDM11, PSMD3, ZNF395, TNF, KIF27, TRIM5, SAMD4A, SERPINA3, GRK2, PID1, HAUS4, ELANE, PADI4, PPM1F, ATP7B, PRKCD, NPTN, RAC1, TWNK, TYROBP, PRDX3, NKIRAS2, CEP192, NFKBIA, MAP3K8, PSMD13, FCGR3B, UBE2D1, COP1, FOXK2, TBK1, PSMB1, APOBEC3G, HLA-DPB1, LILRA2, ALOX15

Column: jciinsight-10-184128-s270.xlsx-Supplemental_Table_S6-Unnamed_43; jciinsight-10-184128-s271.xlsx-Fig_2C-Unnamed_43
Genes (82): GTF2H5, TNFAIP3, CAV1, PSMC5, TRIM38, RCC1, TLR7, CARD9, PDIA6, EXOSC5, NFKB1, PSMA1, AHR, IL1A, HLA-DRB5, CD40, H2BC15, HLA-DQA2, LPL, UBA52, ACOD1, PSMD3, HLA-A, PSMD4, CHUK, NFKB2, CCL2, SDHA, CCL4, CCL3, RIPK1, PSAP, PELI1, VPS28, FAM161B, UBXN11, LAG3, CLTA, SHC1, NOD1, FPR2, IRAK2, DRD3, GFI1B, MYD88, STAT3, RHOB, HPSE, CASP10, UBC, IRF8, CFAP206, ZC3H12A, PSMD13, APOBEC3G, PYCARD, NDUFA6, VAMP8, SIRT2, TAF10, LAMTOR1, NUP160, TRADD, TGFB1, PSMB7, FRAT1, KCNH5, BPI, C2CD4A, HCK, ZNF146, PSMB2, SIAH2, ATP6AP2, BIRC2, PSMA3, ISG15, HTRA2, PDK2, STARD9, TNF, RNF14

Column: jciinsight-10-184128-s270.xlsx-Supplemental_Table_S6-Unnamed_44; jciinsight-10-184128-s271.xlsx-Fig_2C-Unnamed_44
Genes (77): ITGB2, STX3, NDUFB3, VSIG4, CHUK, RHOB, BMP4, TGFB1, ZNF398, GPSM3, NTAN1, BCL10, PSMA1, TNFSF15, SHISA5, HLA-DPB1, ACOD1, CDKN1C, SELP, CAV1, PSMC5, CLEC4D, THEMIS2, RNF31, NOD1, ALDH3B1, BCL3, CFP, IFITM2, NLRP3, TLR7, NDUFA6, ZNF350, SP100, LILRA2, PDE6G, HLA-C, DKK4, TRIM27, LDLR, CD14, RB1, LPAR1, ZC3H12A, TRIL, GPS2, FLOT1, HSP90AB1, H1-3, TNFAIP3, NFKB1, DCTN2, IFT27, PSMB7, KIF2A, CD300E, KIF11, PSMD14, BTN3A1, BTK, TMUB2, PSMD3, ACVR2B, ITGB1BP1, PSMB1, PELI1, ROPN1B, WNT5A, USP15, PSMD13, UCHL1, PSMB6, KYNU, CDC6, HLA-A, UBE2E2, LILRB1

Column: jciinsight-10-184128-s270.xlsx-Supplemental_Table_S6-Unnamed_45; jciinsight-10-184128-s271.xlsx-Fig_2C-Unnamed_45
Genes (72): PSMD3, XCL1, MEFV, NDUFB2, FRAT1, PSMC4, RCN1, PSMC2, PSMB7, HCK, PSMB1, USP15, HLA-G, SDHAF2, TLR3, CD86, SLC15A4, PSMA1, MKS1, CD14, TNFAIP3, IL1RAP, NIBAN2, CTSL, SAMHD1, RELB, NOD1, TRIM25, LDLR, SOX30, GPSM2, EHD3, PTGS2, NDUFB3, CARD9, LONRF1, KMT5A, CST3, PYCARD, NFKB1, SAMD4A, F2RL1, CHI3L1, LCN2, PDK3, RIPK1, PSMA3, PTGER4, KAT6B, PSMC5, TNF, PSMB6, ZC3H12A, HLA-A, SUFU, HLA-DQA2, IL10, CCL4, P2RY12, ERC1, LILRB1, CDK14, PDIA3, PSMD13, MAP9, TLR2, HSPA5, NFAM1, FMR1, NFKBIA, CCL3, KCNH5

Column: jciinsight-10-184128-s270.xlsx-Supplemental_Table_S6-Unnamed_46; jciinsight-10-184128-s271.xlsx-Fig_2C-Unnamed_46
Genes (71): HNF4A, TLR2, SEC61B, HSPD1, ELOC, CAV1, NSFL1C, SIAH2, PSMC5, XCL1, MYD88, SYK, CHUK, TRIM56, PSMD3, ZMPSTE24, IRAK3, NR1D1, PSMB6, HLA-C, CCL25, EXOSC5, PSMA7, DEFA4, IL1RN, FPR2, SPRY3, LILRA2, LTF, TMEM106A, HLA-A, EFHC1, GPR4, PSMA3, MINAR1, LATS2, OSCAR, NFX1, IFITM2, PYCARD, BCL10, LIPE, PRG3, PSMD14, MT1X, INSR, NLRP3, HPSE, IL17RA, RFX2, FOXK2, PPRC1, COX6C, VSIR, CLASP2, FPR1, NDUFB2, MX2, CIITA, BCL2L14, CCL2, PSMD13, INO80C, CARD9, PSMD7, STAT3, CLEC4E, MACIR, LILRA4, PSMB7, CD86

Column: jciinsight-10-184128-s270.xlsx-Supplemental_Table_S6-Unnamed_47; jciinsight-10-184128-s271.xlsx-Fig_2C-Unnamed_47
Genes (65): HAND2, PTGER4, CSF2RB, MYD88, CD14, COX6C, AKIRIN2, SGIP1, NFKB1, STMN1, UBE2W, PSMB6, HLA-B, IFITM2, DKK4, PSMA1, DRAXIN, IL10, TNFRSF1A, PSMB1, INO80C, IFT25, P2RX4, GBP7, CYBB, HLA-G, IRF8, CFP, ANAPC11, TNFAIP3, HCST, NFKBIA, HINFP, CLEC4D, PTAFR, TNF, COXFA4, SHARPIN, TLK1, ITGB8, LYN, SBNO2, SMC3, CISH, RNASEL, SP100, CDK2AP2, PSMD3, CHUK, PDIA3, RARA, BIRC2, SHISA5, FPR2, PSMD4, AHR, PSMA3, LTB4R, NDUFA13, CCDC88A, OTUB1, YARS1, CFAP46, SHFL, PSMB7

Column: jciinsight-10-184128-s270.xlsx-Supplemental_Table_S6-Unnamed_48; jciinsight-10-184128-s271.xlsx-Fig_2C-Unnamed_48
Genes (65): NFKB1, DCAF11, NME8, TFG, CD14, CCL3, DUSP1, PSMC5, CKS2, CLEC5A, OTUB1, PARK7, COXFA4, CYBB, RNASEL, CCR3, PRDX3, MAP3K3, COPS2, UBE2A, IL1RAP, SASH1, SDHAF2, MOV10, NR2C2, IRF2, AQP8, ZC3H12A, UBC, PTPN20, CEBPB, SLFN11, UBA52, UBE2Q1, CAV1, PSMA3, PSMD13, PSMA1, LILRA5, TRIM25, XCL1, MCRS1, FCGR2C, NDUFS2, ZNF146, SREBF1, CSNK1D, CD74, NLRP3, GNPTAB, OPRM1, CD46, STK24, CENPQ, FMR1, SP100, PSMB6, SPICE1, THEMIS2, PPP1R11, HLA-E, IL17RA, CHUK, IL10, HLA-B

Column: jciinsight-10-184128-s270.xlsx-Supplemental_Table_S6-Unnamed_49; jciinsight-10-184128-s271.xlsx-Fig_2C-Unnamed_49
Genes (60): PSMA1, IRF2, HLA-DQA2, ASAH2, CCL4, RNF144B, UBA52, GRN, LAIR1, RELA, CRYGD, HLA-E, RABGGTA, B2M, COPS7A, CCL2, PSMB7, PSMD3, PID1, UBQLN2, TNIP1, MOV10, RIPK1, WNT5A, PPT1, TRIM38, TRIM26, SGO1, HIPK2, LTF, LILRA5, STAG1, XCL1, YWHAE, HSPA1B, CCL25, IL20, TNMD, PARK7, IFI16, RUNX3, TNF, CLEC5A, LILRB2, PGLYRP1, CD40, PAFAH1B1, DYNC2I1, RNF149, PSMC2, LILRB3, LYN, CD74, ZNF398, BCL10, GAPDH, NDUFS2, PSMD13, CCNY, HLA-B

Column: jciinsight-10-184128-s270.xlsx-Supplemental_Table_S6-Unnamed_50; jciinsight-10-184128-s271.xlsx-Fig_2C-Unnamed_50
Genes (55): ACKR1, CD40, PSMA2, PSMD7, CDC26, COPS7A, MNDA, LYN, HLA-F, LPAR1, PSMB1, FPR2, PSMA3, DGKH, NFKB1, LRP8, PSMB7, NAXE, IFI16, DRC4, PSMB6, MCRS1, IRF8, RIPK1, TLR6, MECP2, IL3RA, IRF2, USP15, HLA-E, PSMD13, NEK6, LAMTOR2, ALOX5, RELT, SBNO2, IGLL5, DCTN2, HSPA1A, POLR2E, GCNT2, CHUK, TNFAIP3, TTC8, UBE2D1, NFE2L2, ALB, SCRT1, ERC1, TRIM27, CAMK1D, SELP, HLA-B, PSMA1, IFNL1

Column: jciinsight-10-184128-s270.xlsx-Supplemental_Table_S6-Unnamed_51; jciinsight-10-184128-s271.xlsx-Fig_2C-Unnamed_51
Genes (53): PSMC5, NLRP3, CCL3, TLR2, LILRA5, HSPD1, MICA, ZNF875, HLA-A, TSPAN12, UCHL1, PIM3, IFI16, SQSTM1, CD160, IGFBP7, RHOG, TNFRSF10B, LAMTOR5, CCR2, CKAP5, NUMA1, NFKB1, PSMB7, TBX21, IFITM2, PRKCD, FAM161A, TRIM25, BRAF, MYD88, CAV1, ZC3H12A, B2M, NFX1, RNF185, APOBEC3A, CHI3L1, ATP1A2, NOD1, NFAM1, PSMD13, CAV2, RRAGC, FFAR4, LAMTOR2, CEBPB, DCTN1, KCTD5, UBXN11, RNF135, PSMA1, CHUK

Column: jciinsight-10-184128-s270.xlsx-Supplemental_Table_S6-Unnamed_52; jciinsight-10-184128-s271.xlsx-Fig_2C-Unnamed_52
Genes (54): F11R, AHR, XAF1, SIAH2, CD63, PSMD13, PDE6A, HLA-E, PATZ1, KLF4, HLA-DQA2, MICA, PSMB1, HINFP, LPL, TRIM27, NRG4, PPP1R9B, BUD31, TLR2, PSMB7, WFDC12, ZNF385A, CCL4, AUP1, BCL10, SBDS, GRN, CAV2, CARD9, ICAM2, LCN2, CCL2, PSMD3, HAUS2, PRKAA1, FCN1, KDM1B, NPTN, MX2, APOBEC3A, IL10, RNF13, TNFAIP3, RFX3, GRK3, CCP110, BTN2A1, BTNL3, SHC1, ADAMTS7, ISG15, TBK1, PSMA1

Column: jciinsight-10-184128-s270.xlsx-Supplemental_Table_S6-Unnamed_53; jciinsight-10-184128-s271.xlsx-Fig_2C-Unnamed_53
Genes (50): SIAH2, PRKAR1B, ALPK1, HLA-A, PSMA3, PSMC5, PSMD13, OS9, NFKB1, SLC2A10, CYS1, EPHA2, UBE2A, MAPKAPK3, CCL25, GLIPR2, ISG15, TNFSF15, PQBP1, IRF8, IFI16, USP25, LYN, ITGB2, NLRP3, TRIM27, PSMB6, ELOC, TLR2, NR0B1, NR2C2, GSDMD, LPL, CENPC, IFNK, SHISA5, AKAP9, TWF2, BTG4, CHUK, TUBB4A, CD209, NSD1, UCHL1, HLA-E, UBXN6, BIRC2, TNFRSF1A, VDAC1, TRIM25

Column: jciinsight-10-184128-s270.xlsx-Supplemental_Table_S6-Unnamed_54; jciinsight-10-184128-s271.xlsx-Fig_2C-Unnamed_54
Genes (45): TRIM26, CCL3, PSMA3, PSMD3, HCK, PALM3, SLC20A1, CDK5RAP3, PLA2R1, DKK4, PID1, PAK4, SFMBT2, PQBP1, PSMA1, TNFAIP3, APOBEC3B, ARL6, FES, RASAL2, ATXN7, TLR2, IL31RA, SYK, LRRC41, CDC26, LCN2, INPP5E, TNF, UBR2, MYD88, LPL, KDM1B, CCL4, RUNX3, BCL6, UBE2D1, CEP192, B2M, CSK, TFG, AIFM1, CIITA, COPS2, PRKCZ

Column: jciinsight-10-184128-s270.xlsx-Supplemental_Table_S6-Unnamed_55; jciinsight-10-184128-s271.xlsx-Fig_2C-Unnamed_55
Genes (43): IL10, ACOD1, LTF, CALR, VCAN, TRIM27, APOBEC3B, PTPN20, CAMK2D, CCL2, F2RL1, ADAMTS7, KPNB1, MAP4K4, NKRF, CEP20, DNAJB12, MYD88, IL1A, TRIM25, LYN, CD300LF, TNFAIP3, PSMD13, GRB2, PSMB6, USP25, DHX58, IER3, CXCR4, FOLR2, RELA, KIF2A, SDHAF2, CILK1, CHUK, IL18BP, ICAM2, CCR2, MSRB1, SCRT1, JAK3, GAPDH

Column: jciinsight-10-184128-s270.xlsx-Supplemental_Table_S6-Unnamed_56; jciinsight-10-184128-s271.xlsx-Fig_2C-Unnamed_56
Genes (44): TBK1, HSPA6, WDPCP, B2M, SELP, C1QBP, SSTR1, CCL25, GUCY1B1, BBS4, KDM8, CIT, AP1S1, NEK4, UBA52, CASP10, DDA1, ODAM, IL1RAP, CD40, PSMA3, ATXN7, IFNGR2, BCL10, PPEF1, MAP9, PSMD13, HLA-C, JAK3, CD209, FGF19, TBX21, ZC3H12A, TNF, NLRP3, F2RL1, ZNF875, WNT5A, SRC, TLR2, TNFRSF1A, CHUK, APOBEC3F, SQSTM1

Column: jciinsight-10-184128-s270.xlsx-Supplemental_Table_S6-Unnamed_57; jciinsight-10-184128-s271.xlsx-Fig_2C-Unnamed_57
Genes (40): DHX58, PATZ1, IL5RA, CLASP2, APOBEC3F, TLR1, NFE2L2, TRIM56, NOTCH2, PSMB6, BCLAF1, ADCY2, POLR2L, HINFP, PSMA5, AHI1, CCN2, TANK, NCF2, GNAT1, UBE2J2, TOR1A, RNF167, TNFRSF1A, ZC3H12A, MYDGF, DCAF11, HTRA2, TNFAIP3, CERK, IFT172, MYD88, RIPK1, MID1, BTK, MNDA, BTN2A1, HP, UBA52, XCL1

Column: jciinsight-10-184128-s270.xlsx-Supplemental_Table_S6-Unnamed_58; jciinsight-10-184128-s271.xlsx-Fig_2C-Unnamed_58
Genes (38): TMEM107, IL13RA1, ADAR, UCHL1, POU1F1, UBE2L3, DTL, ALOX15, GAPDH, PSMA3, ISG15, TRIM56, MGLL, DDX21, NOX4, SHFL, TNF, UBR2, TNFRSF10B, CEP83, IL1RN, WAS, CTSA, CD14, PSMD13, SPTBN4, CCAR2, PSMB6, CMA1, GPSM3, UBL7, DNAJC13, RIPK1, BNIPL, EFHC2, IL1RAP, STK26, NSD1

Column: jciinsight-10-184128-s270.xlsx-Supplemental_Table_S6-Unnamed_59; jciinsight-10-184128-s271.xlsx-Fig_2C-Unnamed_59
Genes (36): CSK, WDR35, CCL4, TRIM27, NFKB1, SHFL, SASH1, TLR2, FCN1, LAMTOR5, HSPA1B, UBQLN2, TGFB1, PXK, PSMB6, NLRP3, PSMD13, PSMB7, PQBP1, CCL23, ZMYND10, S100A11, TNFRSF1A, SBNO2, JKAMP, SMURF2, MAPKAPK5, PRAM1, BCL3, CANX, USP42, PAK4, NT5C3A, WWC1, SMC3, WNT10B

Column: jciinsight-10-184128-s270.xlsx-Supplemental_Table_S6-Unnamed_60; jciinsight-10-184128-s271.xlsx-Fig_2C-Unnamed_60
Genes (33): LAT2, NFKB1, HSPA1A, NT5C3A, CCL25, SELL, HCK, CYBA, PSMB6, AMN, CCAR2, RELA, PTAFR, APOBEC3A, PDK3, SUV39H1, NFE2L2, LYN, CD40, TANK, UBA52, KIF3C, TRIM25, DSCC1, SUN2, BCL10, CCL3, SLC15A4, PSMB7, IL1A, CDC14B, TNFAIP3, JAK1

Column: jciinsight-10-184128-s270.xlsx-Supplemental_Table_S6-Unnamed_61; jciinsight-10-184128-s271.xlsx-Fig_2C-Unnamed_61
Genes (33): CD40, SP100, BCL10, LILRB2, TBK1, TTC39C, F2RL1, NSFL1C, CGAS, LAMTOR5, UBE2J2, SHC1, PSMB6, ITGB2, PSMA1, TBX21, TLE1, NTRK1, RNF185, LMTK1, MAP3K3, IFT38, FUCA2, NLRP3, RIPK1, STOML2, TNFRSF1A, PSMD13, CHI3L1, SQSTM1, IGSF1, ZWILCH, WNT5A

Column: jciinsight-10-184128-s270.xlsx-Supplemental_Table_S6-Unnamed_62; jciinsight-10-184128-s271.xlsx-Fig_2C-Unnamed_62
Genes (33): PSMA1, TRIM26, EZH2, PATZ1, UBA52, SIAH2, FFAR4, TLR8, TMEM106A, ACOD1, USP42, MAP3K3, UBE2W, TCTN3, SLC20A1, IFNA2, BCL10, CTSH, UBAP1, SPICE1, GPS2, CCL3, TNF, TRIM38, PSMB6, SPAG16, MAPK8, LIN54, MGLL, STRA8, SBNO2, PSMB7, CGAS

Column: jciinsight-10-184128-s270.xlsx-Supplemental_Table_S6-Unnamed_63; jciinsight-10-184128-s271.xlsx-Fig_2C-Unnamed_63
Genes (29): IFT74, FPR1, KIFAP3, PRAG1, POU1F1, S100A4, EPC1, ANAPC11, MYD88, CCL2, TNF, HLA-B, MARCHF1, STAG1, CYBC1, CD74, OS9, NFAM1, NLRP3, ACOD1, CD14, ASB9, ATXN3L, PSMB6, ZNF718, TLR8, AXL, DUSP4, RNF152

Column: jciinsight-10-184128-s270.xlsx-Supplemental_Table_S6-Unnamed_64; jciinsight-10-184128-s271.xlsx-Fig_2C-Unnamed_64
Genes (30): GDNF, FCN1, ZNF492, NOTCH2, PARVA, PTK2B, ZNRF2, BTK, TNF, SAMHD1, RIPK1, FBXL5, ISG15, TRIM25, ACOD1, STX3, PSMD13, SEPTIN4, NFKB1, THAP7, IL1RN, XPO1, STK39, LTF, KIF3A, CD40, WWC1, CCL2, CASP10, UBA52

Column: jciinsight-10-184128-s270.xlsx-Supplemental_Table_S6-Unnamed_65; jciinsight-10-184128-s271.xlsx-Fig_2C-Unnamed_65
Genes (29): RNF130, IL13RA2, HLA-E, WAS, CCDC66, SAMHD1, PKD2, CCL3, DHCR24, RIPK1, FGR, CCAR2, IL38, TNFRSF1A, UBE2W, KYNU, CDK13, HMGA2, GPSM3, DYNLT2B, DCAF11, NEK6, LTF, EPHA2, UBA52, ALB, EZH2, CCL23, GNS

Column: jciinsight-10-184128-s270.xlsx-Supplemental_Table_S6-Unnamed_66; jciinsight-10-184128-s271.xlsx-Fig_2C-Unnamed_66
Genes (23): PCM1, UBA52, XCL1, PRAM1, TLR2, FZD4, GPR33, EIF4A2, CCL2, CYBA, LIG4, CENPK, THAP7, NECAB2, ANAPC11, GSN, IGSF1, PEAK1, ALOX15, NFKB1, TNFAIP3, PSMB7, ELANE

Column: jciinsight-10-184128-s270.xlsx-Supplemental_Table_S6-Unnamed_67; jciinsight-10-184128-s271.xlsx-Fig_2C-Unnamed_67
Genes (25): FGF19, NRP1, CIART, RHOA, PLEKHO2, RANBP2, NFKB1, IL10, HSP90AA1, APOBEC3F, TANK, BTK, LIN54, ZBTB7B, HMGA2, UBA52, DRC2, UCHL1, DGKG, LAMTOR4, RSPH4A, PTK2B, PSMA1, CCL25, SCUBE1
